Source: Rummagene, which extracts columns of genes from supplementary tables. Genes are given as human symbols even where the study used another organism, and not in the table's order.

Genes (14): TBP UBC GAPDH UBXN11 PPIA YWHAZ ANKRD27 TRIM63 MRPL10 ACTB HPRT1 FBXO32 PGK1 RICTOR
Column: mmr-19-05-4377.nxml--Unnamed_1; mmr-19-05-4377.nxml--A_Reference_genes
Caption: curves with slope values of ~-3.322 and a linear correlation coefficient (R2) of ~1 (**Table II**)  Amplification efficiencies of candidate housekeeping genes and target genesGene symbol18SACTBANKRD27CYPAGAPDHHPRT1MRPL10PGK1RICTORTBPUBCUBXN11YWHAZB, Target genesFBXO32TRIM63

Paper: PMC6472138
